Source: Rummagene, which extracts columns of genes from supplementary tables. Genes are given as human symbols even where the study used another organism, and not in the table's order.

Genes (6): TIMP1, ICAM1, GDF15, SPP1, THBS2, IGFBP2
Column: mmc1.docx-5-Supplementary_table_6_Pairwise_comparisons_between_protein_biomarkers_for_PDAC_vs_benign_disease; mmc1.docx-6-Supplementary_table_7_Summary_of_meta-analysis_and_meta-regression_results
Caption: Supplementary Figures S1–S18, Tables S1–S8, and Appendices 1–3

Paper: PMC9706531
